Paper: PMC9611750
Source: Rummagene, which extracts columns of genes from supplementary tables. Genes are given as human symbols even where the study used another organism, and not in the table's order.

Column: nutrients-14-04425.nxml--Gene
Caption: The 19 Selected SNPs in the Present StudyADRA2AADRA2BDRD2ESR1 *LDLRLEPRNR3C1PPARGUCP2PPARD *
Genes (8): ADRA2A, ADRA2B, DRD2, LDLR, LEPR, NR3C1, PPARG, UCP2
